Paper: PMC13602716
Gene lists read by software from the paper's tables and supplementary files (Rummagene). Names were converted to human gene symbols, whatever the organism studied; row order is not kept.

Column: mmc2.xlsx-ST3-Supp_Table_3_-_Z-scored_statistically_significant_proteins_between_organoid_groups
Genes (476): A2M, AARS1, ABHD12, ACAA1, ACLY, ACO2, ACOT9, ACOX1, ACP1, ACTR2, ADSS1, AIFM1, ALDH16A1, ALDH2, ALDH3A2, ALDH4A1, ALDH6A1, ANGPTL4, ANP32A, ANTXR2, ANXA5, AP1B1, ARF1, ARF4, ARHGAP1, ARL3, ARL8A, ARPC1B, ARPC2, ARVCF, ASNS, ATAD3A, ATP13A1, ATP2B4, ATP5F1B, ATP5ME, ATP6V1A, ATXN10, BDH2, BOLA2, BZW2, C7, CALU, CANX, CAPN2, CAPRIN1, CAPZA2, CAPZB, CARS1, CAVIN1, CAVIN2, CBX3, CBX5, CCDC124, CCDC80, CD36, CD44, CD93, CDC42, CDK5, CHORDC1, CIRBP, CISD2, CLIC4, CMPK1, CNN1, CNN3, COL15A1, COLGALT1, COPG2, COPZ1, CPXM1, CRIP2, CRYZ, CSPG4, CSRP2, CTBP1, CTNNA1, CTSL, CUL2, CUL4A, CYB5R3, CYFIP1, CZIB, DARS1, DAZAP1, DBN1, DCAF7, DCN, DDX17, DDX19A, DDX21, DERA, DES, DLAT, DLD, DNAJB11, DNAJC10, DNAJC3, DPYSL3, DPYSL4, DYNC1H1, ECE1, ECH1, ECI2, ECPAS, EEF1G, EFTUD2, EHD1, EIF2S2, EIF3L, EIF4A3, EIF5, EIF5A, ELOB, EML1, ENDOD1, ENPEP, EPRS1, ERAP1, ERMP1, ERP44, ESYT1, FABP3, FABP5, FADS2, FAHD2A, FARSA, FAU, FBL, FBXL18, FERMT3, FGB, FGG, FKBP10, FKBP2, FKBP5, FKBP7, FLNC, FUS, GARS1, GATD3, GDI1, GFPT1, GLRX3, GMPPB, GNAI1, GOLIM4, GOT1, GPC1, GPD2, GPX3, GPX8, GRHPR, GSN, GSTK1, GSTM2, GSTO1, GTF2I, GYG1, H1-10, H1-4, H1-5, HADHA, HADHB, HAGH, HDDC2, HDHD2, HLA-C, HM13, HMGCS1, HNRNPA0, HNRNPDL, HNRNPK, HNRNPU, HNRNPUL2, HPRT1, HS2ST1, HSD17B4, HSP90AA1, HSP90AB1, HSP90B1, HSPA1B, HSPA5, HSPA8, HSPA9, HSPB1, HSPB6, HSPD1, HSPE1, HSPH1, HUWE1, HYOU1, IARS1, ICAM1, IDE, IDH3B, IGF2BP3, IGFBP7, ILK, ILKAP, IMMT, IPO7, IRF2BPL, ISOC2, ISYNA1, ITGA7, IVD, JPT2, KPNA2, KTN1, LAMB2, LAMP2, LARS1, LDHA, LIMA1, LIMS4, LIPA, LMAN1, LMNA, LONP1, LRPAP1, LRPPRC, LYPLA1, MANF, MAPK1, MARCKS, MBP, MCCC2, MCM4, MCTS1, MDH2, MEST, MGST1, MOB4, MPC2, MPI, MRPL12, MRPL13, MRPL45, MRPS10, MRPS11, MRPS22, MRPS9, MT-ND1, MYG1, MYH6, MYL12A, MYL7, NAA50, NAGA, NARS1, NAV1, NDRG1, NDUFA13, NDUFA6, NDUFA9, NDUFB10, NDUFS1, NDUFS2, NDUFS5, NES, NIBAN2, NIPSNAP1, NIT2, NNT, NOMO2, NOP56, NRDC, NRP1, NUDT4, NUP98, NXF1, OCIAD1, OCRL, OPLAH, OSBP, P4HB, PAFAH1B3, PARP1, PARP4, PBXIP1, PCBP2, PCK2, PCNA, PDCD10, PDE12, PDHB, PDIA3, PDIA4, PDIA6, PDXP, PECAM1, PELP1, PGP, PHB1, PHPT1, PICALM, PIN1, PIP4K2B, PITPNA, PLD3, PLIN2, PLOD1, PLPP1, PLRG1, PLTP, PNPLA6, PON2, PPCS, PPP6R3, PREB, PRKCSH, PRKDC, PRPF6, PRPF8, PRRC2C, PSAT1, PSMA7, PSMB5, PSMC3, PSMD11, PSMD13, PSMD14, PSMD8, PSME1, PSPC1, PTDSS1, PTGES2, PTGR1, PTGR2, PTX3, RAB11B, RAB21, RAB32, RAB5A, RAB5B, RAB8A, RAE1, RANBP1, RASA1, RBBP7, RBM24, RBM3, RBMX, RBP1, RCC1, RCN1, RCSD1, RELCH, ROCK2, RPA1, RPL10A, RPL12, RPL13A, RPL18A, RPL22L1, RPL24, RPL29, RPL32, RPL34, RPL36, RPL37A, RPL6, RPS18, RPS19, RPS27A, RPS8, RRAGC, RRM1, RTN4, RUVBL1, SARS1, SBDS, SCO1, SCYL2, SDCBP, SDF2L1, SEC24A, SEC24C, SELENOF, SERPINB9, SERPINE1, SF3B1, SGPL1, SHMT2, SLC25A1, SLC25A11, SLC25A13, SLC3A2, SLC44A2, SLIRP, SLIT2, SLMAP, SLTM, SMS, SMU1, SNCA, SNRPD3, SNRPG, SNU13, SNX6, SORBS2, SPCS2, SPTAN1, SPTBN1, SPTLC1, SRP14, SRP9, SSBP1, ST13, STAM, STING1, STK26, STMN1, STOM, STRN, STXBP1, STXBP2, SUCLA2, SUGT1, SUMF2, SVIL, SYMPK, SYNCRIP, TACO1, TAGLN, TARS1, TBCB, TBL1XR1, TCEA1, TEX10, THBS1, TIMM44, TIMM50, TMBIM6, TMEM214, TMEM256, TMEM41A, TMSB10, TMSB4X, TPM1, TPM3, TPM4, TPP2, TRAP1, TRIM25, TRIP12, TUBA1B, TUBA4A, TXNRD1, U2AF1, UBA2, UGGT1, UPF1, UQCRC2, USO1, USP47, VAT1, VCAN, VCP, VDAC1, VPS26B, VPS45, VPS51, WARS1, WASHC4, WDFY1, XIRP1, XPOT, XRCC6, YARS1, YWHAB, YWHAG, YWHAQ, ZW10

Column: mmc2.xlsx-ST4-Unnamed_2
Genes (293): AARS1, AASDHPPT, ACLY, ACOT9, ACTB, ADD1, AIFM1, ALDH2, ALDH4A1, ALDH6A1, ANP32B, ANTXR2, ARL3, ARL8A, ARPC1B, ARPC5L, ASNS, ATAD3A, ATIC, BCAT1, BPNT1, BZW1, BZW2, CACYBP, CALD1, CAPRIN1, CAPZA2, CAPZB, CARS1, CAVIN1, CAVIN2, CBX3, CD36, CD93, CFL2, CHD4, CHORDC1, CMPK1, CNN1, CNN3, COL15A1, COL18A1, COL5A2, COLGALT1, CSPG4, CSRP2, CTBP1, CTNNA1, CTNND1, CTSD, CZIB, DBN1, DDAH2, DDB1, DDRGK1, DDX17, DDX21, DDX39B, DDX50, DEGS1, DERA, DES, DNAJC10, DNAJC3, DNM1L, DPY19L1, DPYSL2, ECE1, ECH1, EIF2S2, EIF3B, EIF4A1, ELOB, EOGT, FABP3, FADS2, FAHD2A, FAM114A1, FAU, FBL, FBXL18, FERMT3, FGB, FHL2, FKBP10, FKBP2, FKBP7, FLNA, FUS, GARS1, GBP1, GMPPB, GNAI3, GNB1, GNL1, GOLGA2, GPC1, GPX3, GPX8, GSPT1, GTF2I, H1-5, HAGH, HMGCS1, HNRNPA0, HNRNPDL, HNRNPUL2, HS2ST1, HSD17B4, HSP90AA1, HSP90AB1, HSP90B1, HSPA5, HSPA8, HSPE1, HSPH1, HYOU1, IARS1, IDH3G, IGF2BP2, IGFBP7, ILF3, ISYNA1, KPNA2, LAMB2, LAMTOR1, LDHA, LGALS3, LIMA1, LIPA, LMAN1, LONP1, LRRC59, LSM6, LYPLA1, M6PR, MANF, MAPK1, MBP, MCM4, MCTS1, MEST, MOB4, MYL12A, MYL7, MYL9, MYOM1, MYOZ2, NACA, NDRG2, NDUFB10, NDUFB3, NDUFS5, NECAP2, NES, NIBAN2, NIT2, NRDC, NUDC, OPLAH, P4HB, PA2G4, PAFAH1B3, PAIP1, PARP1, PARP4, PCK2, PCNA, PDCD10, PDE12, PDIA3, PDIA4, PDIA6, PDLIM3, PECAM1, PGP, PHB2, PHGDH, PHPT1, PICALM, PITPNB, PLD3, PLIN2, PLIN3, PLOD1, PON2, PPM1G, PRDX1, PREB, PRKCSH, PRPF6, PRRC1, PRRC2C, PSAT1, PSMA3, PSMA7, PSMC1, PSMD11, PSMD14, PSMD6, PSME1, PSME3, PSPC1, PTGES3, PTGR1, PTPN11, RAB21, RAB32, RAB35, RAB4A, RAB5A, RAB5B, RAD50, RANBP1, RBBP7, RBM24, RBMX, RNH1, ROCK1, RPA1, RPL10A, RPL12, RPL13A, RPL18A, RPL23A, RPL24, RPL30, RPL32, RPL34, RPL37A, RPL9, RPS18, RPS19, RPS26, RPS8, RSU1, SCO1, SCYL2, SDCBP, SDF2L1, SDF4, SDHA, SEC22B, SEC24D, SELENOF, SERPINE1, SFPQ, SLC3A2, SLC44A2, SLC8A1, SLIT2, SLMAP, SMU1, SNRPA, SNRPD3, SNX18, SNX6, SORBS2, SPTBN1, SRP14, SRP9, SRPRA, SRSF9, STK26, STOM, SUCLG2, SVIL, SYNCRIP, TAGLN, TBCB, TBL1XR1, TES, THBS1, TMEM214, TMPO, TOP2B, TPM1, TPM3, TPP2, TUBA1B, UAP1L1, UBA1, UBA2, UFC1, UGGT1, UQCRC2, VAT1, VIM, VPS26B, WARS1, WASHC4, YWHAB, ZW10

Column: mmc2.xlsx-ST5-Unnamed_2
Genes (340): AARS1, ACAA1, ACO2, ACOX1, ACP1, ACTR2, ADPGK, ADRM1, ADSS1, AFDN, AGK, AHCY, AHSA1, AKR1A1, ALDH16A1, ALDH3A2, ALDH4A1, ANGPTL4, ANP32A, AP1B1, AP1G1, AP1G2, AP2S1, APOOL, ARF1, ARF4, ARHGAP1, ARHGEF7, ARID1A, ARPC2, ARVCF, ATP13A1, ATP1A1, ATP2B4, ATP5ME, ATP6V1A, BDH2, BKGD, BOLA2, BYSL, BZW2, C7, CANX, CAPN2, CAPRIN1, CARHSP1, CAVIN2, CBX5, CCDC124, CCT4, CDC42, CDH2, CDK5, CELF2, CIRBP, CISD2, CKB, COL14A1, COPG2, COPZ1, CRIP2, CRYZ, CSRP2, CTBP1, CTNNA1, CTSL, CUL2, CUL4A, CYB5R3, CYFIP1, DARS1, DAZAP1, DCAF7, DCN, DCTN6, DCXR, DDX21, DERA, DLAT, DLD, DLST, DNAJC13, DPYSL4, DRG2, DSP, DYNC1H1, ECE1, EEF1G, EIF2S3, EIF3A, EIF3L, EIF4A3, EIF5, EIF5A, EML1, ENAH, ENDOD1, EPRS1, ERAP1, ERLIN2, ERMP1, ESYT1, ETFA, ETFDH, FAM50A, FARSA, FBXL18, FDPS, FHL1, FLII, FUS, G3BP2, GALNT2, GATD3, GDI1, GFPT1, GLRX3, GMPS, GNAI1, GNAI2, GOLIM4, GPD2, GRHPR, GSTK1, GSTM2, H1-10, H1-4, H1-5, H2AZ2, H3-3A, HADH, HADHA, HADHB, HAGH, HAPLN1, HDDC2, HDHD2, HK1, HLA-C, HNRNPA0, HNRNPA2B1, HNRNPK, HNRNPM, HSDL2, HSP90AA1, HSPA9, HSPB1, HSPB6, HSPD1, HTRA2, HUWE1, IARS1, ICAM1, IDE, IDH3B, IGF2BP1, ILK, ILKAP, IMMT, IPO7, ITGA7, IVD, KARS1, LAMP2, LARS1, LDHA, LIMA1, LMAN2, LOXL3, LRPAP1, LRPPRC, MAP1A, MARCKS, MDH2, MEST, MOB4, MPC2, MPI, MRPL13, MRPL39, MRPL45, MRPS10, MRPS22, MRPS9, MT-ND1, MYG1, MYH10, MYH6, MYO1C, NAA50, NAE1, NAMPT, NARS1, NAV1, NDRG1, NDUFA6, NDUFA9, NDUFS1, NDUFS2, NIPSNAP1, NNT, NOMO2, NOP56, NUP205, NXF1, OCRL, OGDH, OPA1, OSBP, OTUB1, PALM2AKAP2, PARK7, PCBP2, PDGFRB, PDHA1, PDHB, PDK1, PELP1, PGP, PGRMC2, PHB1, PIN1, PKM, PKP2, PLIN2, PLRG1, PPCS, PPP1CA, PRCP, PRKDC, PRPF6, PRPF8, PSIP1, PSMA7, PSMB5, PSMC3, PSMD1, PSMD12, PSMD13, PSMD2, PSMD5, PSMD8, PSME1, PTGES2, PTGR2, PTX3, PYGL, RAB11B, RAB21, RAB32, RAB3GAP2, RAB6C, RAB8A, RAE1, RANBP2, RASA1, RBM3, RO60, RPL29, RPL34, RPLP0, RPN1, RPN2, RPS13, RPS18, RPS27A, RRAGC, RRAS, RTCA, RTN4, RUVBL1, SAR1A, SBDS, SEC11A, SERPINB9, SF3B1, SGPL1, SLC16A3, SLC25A1, SLC3A2, SLIRP, SLMAP, SLTM, SMC3, SMS, SNCA, SNRPG, SNU13, SORBS2, SPTAN1, SPTBN1, SPTLC1, SRP14, SRSF1, SSBP1, SSRP1, ST13, STING1, STK26, STMN1, STRAP, STRN, STT3A, STXBP1, STXBP2, SUCLG1, SUGT1, SUPT16H, SURF4, TACO1, TCP1, TEX10, TIMM44, TIMM50, TMBIM6, TMEM256, TMSB10, TMSB4X, TPP2, TRAP1, TRIM25, TRIP12, TUBB4A, U2AF1, U2AF2, UPF1, UROD, USO1, VAT1, VBP1, VDAC1, VPS51, WDFY1, XIRP1, XPO7, XRCC6, YARS1, YWHAG, YWHAQ, ZW10

Column: mmc2.xlsx-ST6-Unnamed_2
Genes (381): AARS1, ACAA1, ACADSB, ACO2, ACOX1, ACOX3, ACSL1, ACTN2, ACTR2, ADPGK, ADRM1, ADSS1, AFDN, AGK, AHSA1, AIMP2, AK3, ALDH3A2, ANGPTL4, AP1B1, APOO, APOOL, ARF4, ARHGAP1, ARHGEF7, ARL6IP5, ARPC2, ARVCF, ATIC, ATP13A1, ATP1A1, ATP2A2, ATP2B4, ATP5F1B, ATP5ME, ATP5PO, ATP6V1A, BCKDHA, BZW2, C1QBP, C7, CANX, CAPN2, CASP3, CAVIN2, CCDC124, CCT4, CDC42, CFL2, CHD4, CKB, CKM, CLTC, CLU, CNN3, COL14A1, COL3A1, COPG2, CPT1A, CRYZ, CSRP2, CTBP1, CTNNA1, CUL5, CXADR, CYB5R1, CYB5R3, CYFIP1, DARS1, DCTN6, DCXR, DDX21, DDX39B, DDX46, DERA, DHX15, DHX9, DLAT, DLD, DLST, DNAJB4, DNAJC13, DNM1L, DOCK7, DPYSL3, DPYSL4, DSP, DYNC1H1, ECE1, EEF1A2, EHD1, EIF2S3, EIF3A, EIF3L, EIF4A3, EIF5, EML1, EML4, ENAH, ENO2, ENO3, EPM2AIP1, EPPK1, EPRS1, ERLIN2, ESYT1, ESYT2, ETFA, ETFDH, EXOC2, FARP1, FARSA, FBXL18, FLII, FLNC, G3BP2, GALNT2, GATD3, GDI1, GFM1, GLOD4, GLRX3, GLUD1, GNAI1, GNAI2, GOLIM4, GOT1, GOT2, GPD2, GPS1, GRHPR, GSTK1, GYS1, H1-10, H1-4, H1-5, H2AZ2, HACL2, HADH, HADHA, HADHB, HDDC2, HK1, HLA-C, HMGB1, HMOX2, HNRNPA0, HNRNPA2B1, HNRNPK, HSD17B10, HSD17B4, HSP90AA1, HSPA1B, HSPA4, HSPA8, HSPA9, HSPD1, HTRA2, HUWE1, IARS1, IDE, IDH2, IDH3B, IMMT, IPO7, ISYNA1, ITGA7, JPT2, KARS1, KCTD12, KLHL41, LARS1, LDB3, LDHA, LIMA1, LMAN1, LMNA, LNPEP, LOXL3, LRPAP1, LRPPRC, LRRC47, MAP3K20, MARCKS, MATR3, MCCC2, MDH2, MGST3, MOB4, MPC2, MPI, MRPL13, MRPL39, MRPL45, MRPS22, MRPS9, MTMR6, MYBPC3, MYG1, MYH10, MYH6, MYH7, MYL12A, MYL2, MYO18A, MYO1C, MYOM1, NAMPT, NAP1L1, NARS1, NAV1, NBAS, NDUFA6, NDUFA9, NDUFS1, NDUFS2, NIPSNAP1, NNT, NOMO2, NOP56, NRP1, NUP205, OBSCN, OGDH, OPA1, OXSR1, PALM2AKAP2, PCBP2, PDAP1, PDGFRB, PDHA1, PDHB, PDK1, PELP1, PGM1, PGM2, PGM5, PGP, PHB1, PIGS, PKM, PKP2, PNPLA6, PRKDC, PRPF6, PRPF8, PRXL2A, PSIP1, PSMA7, PSMB5, PSMC1, PSMC3, PSMD1, PSMD12, PSMD13, PSMD2, PSMD5, PSMD8, PSME1, PTCD3, PTGES2, PTGR1, PTGR2, PTK7, PTRH2, PYGB, PYGM, RAB11B, RAB32, RAB6C, RASA1, RBM39, RCC1, RHOA, RIC8A, RPL23A, RPL29, RPL35, RPLP0, RPN1, RPN2, RPS13, RPS2, RPS27A, RRAGC, RRAS, RSL1D1, RTCA, RTCB, RTN4, RUVBL1, RYR2, SAMM50, SAR1A, SARNP, SCYL1, SDHA, SEC11A, SEPTIN10, SF3B1, SGPL1, SLC16A1, SLC16A3, SLC25A1, SLC25A11, SLC25A12, SLC25A3, SLC8A1, SLMAP, SLTM, SNCA, SOD2, SORBS2, SPCS1, SPON2, SPTAN1, SPTBN1, SPTLC1, SRSF1, SRSF7, SSBP1, SSRP1, ST13, STK26, STMN1, STT3A, SUCLA2, SUGP2, SUPT16H, SURF4, TACO1, TCP1, TEX10, TIMM44, TIMM50, TIPRL, TMBIM6, TMED10, TMEM214, TMEM245, TMOD1, TMSB10, TMSB4X, TNNI1, TPM1, TPM2, TPM4, TPP2, TPT1, TRAP1, TRIM25, TRIP12, TTN, TUBA4A, TXNL1, TXNRD1, U2AF2, UBE2N, UGP2, UNC45B, UPF1, UQCR10, UQCRC2, USP14, VBP1, VCAN, VCP, VDAC1, VPS51, WDFY1, WDR77, XIRP1, XPO1, XRCC6, XRN2, YARS1, YBX3, YWHAB, YWHAG, YWHAQ, ZW10

Column: mmc2.xlsx-ST7-Unnamed_2
Genes (126): ACLY, AKR1A1, ALAD, ALDH16A1, AP1B1, AP1G1, APOOL, ARF1, BKGD, C7, CANX, CAPRIN1, CARHSP1, CCT8, CDH2, CISD2, COG1, COL4A1, CTNNA1, CYFIP1, DCN, DDX21, DERA, DRG2, ECE1, EIF3C, EIF5, EIF5A, EMC1, ENDOD1, FARSA, FHL1, FUS, G3BP2, GALNT2, GET3, GMPPA, GNB2, GOLIM4, GPD2, GPX3, HADH, HAGH, HAPLN1, HDDC2, HDHD2, HNRNPM, HSPA9, HSPB1, HSPH1, IDH3A, ILK, INF2, LBR, LIMS4, LRPPRC, LRRC59, MDH2, MEST, MMS19, MRPS10, MRPS9, MYH6, NDUFS2, NIPSNAP1, NOMO2, NRAS, NUP205, OCRL, OTUB1, PATL1, PCBP1, PDCD10, PGP, PIN1, PLIN2, PPCS, PPP1CA, PRCP, PSMD5, RAB21, RAB32, RAB4A, RAE1, RALA, RAN, RBM3, RO60, RPL3, RPL34, RPL36, RPS13, RPS5, RPSA, RRAS, RTCA, SAFB, SBDS, SDF2, SERPINB9, SLC3A2, SLIRP, SLMAP, SLTM, SMC3, SNCA, SORBS2, SRP14, SRPRA, STXBP1, SUGT1, SURF4, TMEM256, TMSB4X, TOM1, TUBB4A, UAP1L1, UBA1, UBE2M, UBQLN2, USO1, VAMP3, VBP1, VDAC1, VDAC2, XIRP1

Column: mmc2.xlsx-ST8-Supp_Table_8_-_Z-scored_statistically_significant_proteins_between_CL2_NVs_T_and_CERA_NVs_T
Genes (318): A2M, AARS1, ACADM, ACBD3, ACP1, ACP2, ACSL3, ACTR2, ADRM1, ADSL, ADSS1, AFDN, AGFG1, AHCY, AK1, ALDH16A1, ALDH2, ALDH4A1, ANGPTL4, ANP32A, ANP32E, ANTXR2, AP1G1, AP1G2, AP2B1, AP2M1, AP2S1, API5, ARF1, ARF4, ARF6, ARHGAP1, ARHGEF7, ARID1A, ARL3, ARPC2, ASCC3, ATP1A1, ATP2B4, ATP5ME, ATP6V1A, BAG3, BDH2, BKGD, BOLA2, BYSL, CAPRIN1, CBX5, CCDC124, CCDC80, CCT4, CDC42, CDK5, CELF2, CIRBP, CISD2, CKB, CKMT2, COPG2, COPZ1, COX6C, CPPED1, CRIP2, CRYZ, CSK, CSRP2, CTBP1, CUL2, CUL4A, CYB5R3, CYFIP1, DARS1, DAZAP1, DBT, DCAF7, DCTN6, DCXR, DDX19A, DDX3X, DES, DLAT, DLD, DLST, DNAJC13, DPYSL4, DRG2, DYNC1H1, DYNC1LI1, ECPAS, EDF1, EEF1A1, EEF1G, EFTUD2, EIF2S3, EIF3L, EIF4A3, EIF4H, ELP3, EML1, ENAH, ENPEP, EPRS1, ERAP1, ERLIN2, ERMP1, ESYT1, ETFDH, EXOC5, FAM50A, FDPS, FERMT2, FHL1, FNTA, FTO, FUBP1, GBE1, GDI1, GFPT1, GLRX3, GMPS, GNAI1, GNAI2, GRHPR, GSN, GSTK1, GSTM1, GSTM2, GSTM3, GSTO1, GSTP1, H1-4, H1-5, H2AZ2, H3-3A, HADHA, HADHB, HAGH, HDAC2, HDDC2, HDHD2, HK1, HLA-C, HMGA2, HMGB2, HNRNPA0, HNRNPA2B1, HNRNPK, HNRNPR, HPRT1, HSDL2, HSP90AA1, HSPB6, HUWE1, ICAM1, IDE, IGF2BP1, IKBIP, ILKAP, IMPA1, ITGA7, IVD, JPT2, KARS1, KPNA3, L2HGDH, LAMP2, LBR, LDHA, LIMA1, LMAN2, LOXL3, LSM2, MAP1A, MAP3K20, MAPK9, MARCKS, MCM7, MEST, MGST3, MOB4, MPC2, MPI, MRPS10, MT-ND1, MTA2, MYBBP1A, MYG1, MYH6, MYO1C, NAA10, NAA50, NAE1, NAPRT, NAV1, NCLN, NDRG1, NDUFA12, NDUFA6, NDUFA9, NDUFS1, NOP56, NRP1, NUP160, NXF1, OCRL, OGDH, OSBP, OTUB1, PAFAH1B1, PARK7, PCBP2, PDGFRB, PDHA1, PELP1, PGD, PGRMC2, PHB1, PI4K2A, PIN1, PKM, PLGRKT, PLOD2, PLPP1, PLRG1, PMPCB, PPP1CA, PRCP, PRDX6, PRKDC, PRPF8, PSMA7, PSMB3, PSMB5, PSMD1, PSMD12, PSMD13, PSMD8, PSME2, PTGES2, PTGR1, PTPA, PTX3, PYGL, QKI, RAB11B, RAB3GAP2, RAB6B, RAB8A, RABL6, RANBP2, RBM10, RBM3, RPL22L1, RPL29, RPL6, RPLP0, RPN2, RPS15, RPS18, RPS27A, RRAGC, RUVBL1, SAR1A, SARS1, SBDS, SDHB, SEC11A, SEC23A, SEC24A, SERPINB9, SH3BGRL3, SLC16A3, SLC25A1, SLC3A2, SLIRP, SMARCA4, SMS, SNCA, SNRPG, SNU13, SPCS2, SPTAN1, SPTBN1, SPTLC1, SSRP1, ST13, STAT3, STING1, STRAP, STRN, STT3A, STXBP2, SUCLG1, SUGT1, SURF4, SYNCRIP, TCP1, TIGAR, TIMM50, TMBIM6, TMSB10, TPP2, TRAP1, TRIM25, TRNT1, TUBB4A, U2AF2, UBE2V1, UCHL5, UROD, USP11, VAT1, VPS28, VPS29, WASL, XRCC6, YARS1, YWHAG

Column: mmc2.xlsx-ST14-Unnamed_2
Genes (46): AP1B1, CANX, CTNNA1, CYFIP1, DDX21, DERA, ECE1, EIF5, FARSA, FBXL18, G3BP2, GALNT2, GPD2, GRIPAP1, HADH, HSPA9, ITGB3, LETMD1, LRPPRC, MBP, MDH2, MYH6, NDUFS2, NIPSNAP1, NOMO2, NUP205, PDCD6, PGP, PIP4K2C, PSMD5, RAB32, RPS13, RRAS, RTCA, SLMAP, SNCA, SORBS2, STX5, SUMF2, SURF4, SZRD1, TMSB4X, UBXN4, VBP1, VDAC1, XIRP1

Column: mmc2.xlsx-ST16-Unnamed_15
Genes (219): ACE, ACTA2, ACTC1, ADAMTS1, ADAMTS2, ADAMTS5, AEBP1, ALDH1A2, AMER1, ANGPTL4, ANKRD1, ANKRD2, APOLD1, AQP1, ASB12, ASB2, ATP1A2, ATP2A2, AXL, BGN, C3, CALR, CAV1, CAV2, CCDC80, CCND1, CD300LG, CD36, CD63, CD93, CDH5, CELSR3, CKAP4, CKM, CLU, COL1A1, COL1A2, COL3A1, COL4A1, COL4A2, COL5A1, COL5A2, COL5A3, COL6A1, COL6A2, COL6A3, COL8A1, COX4I1, COX5A, COX6A2, COX6C, COXFA4, CREB3L1, CRYAB, CSF1, CSRP3, CXCL12, CXCL6, CYCS, CYGB, CYTL1, DCN, DES, DPEP1, DPT, DYRK1B, EEF1B2, EEF1G, EEF2, EGFL7, EIF5A, ELN, EMILIN1, ENG, EPAS1, EPN3, ESAM, FABP3, FABP4, FAM124A, FBLN2, FBN1, FLT1, FSTL1, GAB3, GFPT2, GPX3, GSN, HSP90AB1, HSP90B1, HSPA5, HSPB1, HSPB6, HSPB7, HSPG2, HTRA3, ID3, IGF2, IGFBP3, IGFBP4, IGFBP7, ITGB1BP2, JAZF1, KCNIP2, KITLG, LARS2, LDHA, LGALS1, LOXL1, LPL, LRP1, LTBP4, LUM, LY6E, LY6S, LYPD2, MB, MCAM, MFAP5, MGLL, MGP, MIF, MMP2, MMP3, MMRN2, MT1E, MYH6, MYL2, MYL3, NFIA, NFIB, NFIC, NHLH2, NME2, NOS3, NPM1, NPPA, NPPB, NUCLEOLIN, OLFML3, PABPC1, PABPC3, PCOLCE, PDGFRA, PDGFRB, PDPN, PI16, PLN, PODXL, POSTN, PRELP, PRG4, PTGES3L, PTGIS, PTPRB, RAMP2, RAN, RASIP1, RASL10B, RCN3, RPL10A, RPL11, RPL13A, RPL15, RPL3, RPL35, RPL39, RPL4, RPL6, RPL8, RPS10, RPS13, RPS16, RPS18, RPS20, RPS23, RPS3, RPS3A, RPS5, RPS7, S1PR1, SEMA7A, SERINC3, SERPINA3, SERPINE1, SERPINE2, SERPINF1, SERPING1, SERPINH1, SET, SLC25A4, SLC25A5, SMOC2, SOD3, SPARC, SPTBN1, STARD10, SYNM, TGM2, TIMP1, TINAGL1, TM4SF1, TMEM88, TNC, TNNC1, TNNI3, TNNT2, TNXB, TPM1, TSPAN7, TTN, TUBA8, UBE2QL1, UQCRQ, VEGFA, VIM, XIRP2, YBX3, ZNF770
